Paper: PMC11188509
Gene lists read by software from the paper's tables and supplementary files (Rummagene). Names were converted to human gene symbols, whatever the organism studied; row order is not kept.

Column: 12885_2024_Article_12520.nxml-Table_2-Unnamed_0
Genes (7): ALK, BRAF, EGFR, ERBB2, KRAS, MET, RET

Column: 12885_2024_12520_MOESM1_ESM.xlsx-总表-Unnamed_20
Genes (25): AMER1, ARID1B, BCORL1, CDKN2A, CTNNB1, ERBB3, FGFR1, FGFR3, JAK1, KIT, MAP2K4, MSH6, NOTCH1, NRG1, NTRK3, PIK3CA, PIK3R1, RB1, SAMD4A, SETD2, SMAD4, STK11, TOP2A, TP53, TSC2

Column: 12885_2024_12520_MOESM1_ESM.xlsx-总表-Unnamed_22
Genes (12): ARID1B, CCNE1, CTNNB1, FGFR3, IGF1R, NCOR2, NF1, PIK3CG, PTEN, RAD51D, RECQL4, TP53

Column: 12885_2024_12520_MOESM1_ESM.xlsx-总表-Unnamed_24
Genes (7): ARID1A, BAP1, CCNE1, NF1, PALB2, SPTA1, TP53
